Paper: PMC3315563
Source: Rummagene, which extracts columns of genes from supplementary tables. Genes are given as human symbols even where the study used another organism, and not in the table's order.

Column: pone.0033213.s029.xls-AML_Versus_NBM-ID
Caption: the number of differentially methylated CGIs located within the promoters between NBM and AML (**Dataset S1**)  Differentially methylated promoters. (XLS)  Click here for additional data file
Genes (101): ABCC9 ADAMTS20 ADRA1A ANKRD30B ASXL3 AZU1 CADPS CARTPT CASP7 CBLN4 CCBE1 CDH8 CDX1 CDX4 CKMT2 CNTNAP5 CPT1C DBX1 DCC DOK6 DPP6 DRD4 DSC3 ELAVL2 ENTPD3 ESRRG FERD3L FEZF1 FOXI2 FUT9 GABRG2 GHSR GPR6 GRIK2 GRM7 GSX1 HS3ST2 HTR1A HTR2C HTRA4 ID4 KCNA4 KCND2 KCNJ3 KCNV1 KRT7 KRTAP19-6 LRATD1 LTF LYPD1 MEI1 MTMR7 MTNR1A MTNR1B NEFM NKX2-6 NOL4 OLIG3 PABPC5 PCDH17 PCDH8 PCDHA6 PCDHB1 PCDHB6 PCDHGA6 PCDHGC5 PDZRN3 PEG3 PHYHIPL PRLHR RAB36 RASGRF1 REC8 RSPH14 RUSC1 SLC5A7 SLC6A12 SLC6A3 SLIT2 SLITRK3 SOX14 SPHKAP SYT10 TAC1 TACR3 TBX20 TBX5 TERT TMEM204 TRPC6 UGT3A1 UGT8 UNC5D VAMP5 VSX1 WNT2 ZFHX4 ZFP2 ZIC1 ZNF154 ZNF454

Column: pone.0033213.s029.xls-t_8_21-ID
Caption: the number of differentially methylated CGIs located within the promoters between NBM and AML (**Dataset S1**)  Differentially methylated promoters. (XLS)  Click here for additional data file
Genes (208): AASS ABCC9 ADAMTS20 ADAMTS5 ADAMTS9 ADCYAP1 ADRA1A AIM2 ANO5 ARC ARHGAP40 ASXL3 BRINP2 C10orf53 C10orf67 C14orf39 C1QL2 C8orf34 CA10 CACNB2 CBLN2 CBLN4 CCBE1 CCDC60 CD34 CD7 CDH8 CDHR2 CFAP300 CHAT CHL1 CHRM1 CLEC11A CLEC14A CNTNAP5 CPT1C CTNND2 CYP4F22 DBX1 DBX2 DCC DCHS2 DKK1 DPP10 DPP6 DSC3 EFEMP1 EGLN3 ELAVL2 ENPP5 EPHA10 ERC2 EVX2 EYA4 FAM110C FERD3L FEZF1 FEZF2 FGF12 FOXB2 FOXI2 FOXQ1 FUT9 FZD10 GABRA4 GALNT17 GALR1 GDA GFRA1 GHR GPC6 GPR158 GPR26 GRIA4 GRIN3A GRP GSX1 GULP1 H2AC25 H2BC26 HOOK1 HOXB4 HOXC13 HPSE2 HR HRC HS3ST2 HTR1A ID4 IGSF9B ISG20 KCNA4 KCNB1 KCND2 KCNIP4 KCNN2 KCNV1 KIF6 LAT LCN8 LHFPL3 LMX1A LRAT LRATD1 LYPD1 MAGI2 MAL2 MDGA2 MISP MSC MSX2 MTNR1A MTNR1B MYOD1 NEFL NEFM NELL2 NETO1 NGF NKX2-6 NKX2-8 NLRP14 NOL4 NPY1R NPY5R NR2E1 OSMR OTOP1 PAK5 PAX3 PAX7 PAX9 PCDH10 PCDH17 PCDH8 PCDHB5 PDPN PENK PHYHIPL PLD5 PLG PLOD2 PNOC PRLH PRLHR PROX1 PRR9 PSCA PTF1A PTGDR2 PTGIR PTPRZ1 RASEF RASGRF1 RAX RIC3 RND3 RYR2 SFRP1 SHISA2 SIX6 SLC18A3 SLC25A21 SLC5A8 SLC67A1 SLC6A15 SLC6A3 SLIT3 SLITRK3 SNAP25 SORCS3 SOX1 SOX14 SOX17 SOX9 SPHKAP SSUH2 ST6GAL2 SUCLG2 SYT10 SYT9 TAC1 TACR3 TAS2R3 TBX20 TBX5 THRB TNNI3 TOX2 TRHDE TRPC4 UCHL1 UGT8 UNC5C UNC5D VAMP5 VGLL2 VWC2 WNT2 ZACN ZAN ZC2HC1A ZFHX4 ZIC1 ZNF214 ZNF215 ZNF560 ZNF804B

Column: pone.0033213.s029.xls-t_15_17-ID
Caption: the number of differentially methylated CGIs located within the promoters between NBM and AML (**Dataset S1**)  Differentially methylated promoters. (XLS)  Click here for additional data file
Genes (27): BCL9 CADPS CD34 CHAD DOK6 DPP6 FAM124B GALNT17 GRM7 H3C8 HS3ST2 HTR2C KHDRBS2 KRT80 MMP7 NOL4 PDZRN3 PGAM2 PTPN6 PTPRZ1 RHOD RSPH6A RTKN SPHKAP TNNI3 VAMP5 ZFHX4

Column: pone.0033213.s029.xls-NK-ID
Caption: the number of differentially methylated CGIs located within the promoters between NBM and AML (**Dataset S1**)  Differentially methylated promoters. (XLS)  Click here for additional data file
Genes (56): ACTA1 ADRA1D AMER1 AOC3 ARMCX5 ATG4A BGN C8orf34 CA5B CASP7 CDX4 CEBPE CETN2 CSTF2 DCAF12L1 DNASE1L1 ELK1 EOLA1 ESRP2 GALM GPR101 GPRASP1 GTSF1 HAUS7 HDX HOXB3 IDH3G IKBKG KCNE5 KLHL34 LAS1L MAGEA12 MAOA MYF6 NEXMIF NSDHL OPHN1 OTUD5 PPP1R3F PRLHR PSMD10 RAB33A RNASE1 SLC16A2 SPIN3 SPNS3 TBC1D25 TFE3 TREX2 TRIM46 TRMT2B VAMP5 VMO1 ZC4H2 ZNF407 ZNF684

Column: pone.0033213.s029.xls-trisomy_8-ID
Caption: the number of differentially methylated CGIs located within the promoters between NBM and AML (**Dataset S1**)  Differentially methylated promoters. (XLS)  Click here for additional data file
Genes (54): AQP10 BCHE CD5L CDC27 CFAP47 CHI3L1 CLDN15 CXCR3 CYP4A11 DCAF4L1 DDIAS DDX3Y DEFA3 DEFB114 ESX1 F8 FAAH2 FBXO16 GPR171 H2BC3 HEPH IFITM3 IPO5 KLHL34 KRTAP3-3 LAMB2 LCE2C MAGEC2 NLGN3 NRK OPRPN OR1D4 OR4M2 OR4N2 OR51A4 OR5H14 OR5H15 PCDH8 PGAM2 POU3F4 PTPN22 RNASE7 RPS4Y1 RPS4Y2 RTP1 SNX16 SPANXN5 STRIP1 TCEAL7 TENM1 TMSB4Y TRPM8 USP26 WFDC5

Column: pone.0033213.s030.xls-t_8_21-ID
Caption: of differentially methylated CGIs located within the promoters between NBM and AML (Dataset S1, **S2**)  Differentially methylated gene bodies. (XLS)  Click here for additional data file
Genes (56): ACTA1 ADRM1 ARC CBLN1 CIRBP CXCR3 EGFL7 EVX2 FEZF2 FOXL1 FOXQ1 FZD10 GATD3 GPR119 GSX1 H2BC26 HOXD1 HOXD4 HTR1A HTR1B IL17C KLF14 KRTAP16-1 KRTAP20-3 KRTAP23-1 KRTAP7-1 LRRTM1 MYF6 MYOD1 NKX2-6 NKX2-8 NKX6-1 OR2H2 OR8J3 PCDH8 PCDHA3 PCDHA7 PCDHA8 PCDHB5 PCDHGB3 PHOX2B PTF1A PTGIR PTPRCAP RTN4RL1 RXFP3 SFTA2 SIX6 SLC18A3 SLC25A1 SOX14 SOX15 SSTR1 TMEM190 TUSC1 ZNF134
